Paper: PMC10824985
Source: Rummagene, which extracts columns of genes from supplementary tables. Genes are given as human symbols even where the study used another organism, and not in the table's order.

Column: fimmu-14-1301545.nxml-Table_7-Expression
Genes (5): FZD4, MDM4, REL, CNP, STAT3

Column: fimmu-14-1301545.nxml-Table_7-Targets
Genes (25): CDK1, STAT3, ATF2, ADAM10, MMP2, PCSK6, YY1, SIRT1, TLR4, GSDME, FKBP5, HDAC4, TRAF6, RSPO1, RUNX1, ETS1, TAB2, TENT5C, AKT1, FZD4, KLF9, HIPK2, PPM1A, FOXO1, PIAS3
